Paper: PMC6470208 (part 6 of 8)
Gene lists read by software from the paper's tables and supplementary files (Rummagene). Names were converted to human gene symbols, whatever the organism studied; row order is not kept.

Column: 41598_2019_42485_MOESM2_ESM.xlsx-Sheet1-Unnamed_4
Caption: GEO**2**  Dataset 1
Genes (2375): EPHX1 CALM1 FBXO9 POLR3C HSPB6 GSTM2 CHST2 CAMSAP1 ENO3 FEN1 PAX6 TTL ZFP69B RGS20 PRDX1 FCGBP ERLEC1 MSI1 SNAP47 UHRF1 AUNIP RPL7L1 TAPBPL GNB1 UPP1 TDRKH INKA2 CPNE5 MORN5 FOXO6 SIPA1L2 ASIC2 SLC22A5 TMEM17 ADGRB3 TPI1 CHML SALL1 UNC13A IRF3 ABCC4 RTCA RHOJ G3BP2 CLEC4E MYL12B SLC67A2 ATP6V1D ARSD MAOA AGAP2 DNHD1 RNASE3 CFAP61 MID1IP1 ACSM5 EGLN3 PSMD2 PARP6 PRKCZ MMD CYP3A4 NOL4L P3H1 TANGO2 LRRC34 GDPD3 CDH26 AXL TMC5 SIPA1 RRP36 MXD3 MED30 POGLUT3 NDN HLA-C TMEM120A PCK1 HOMER1 FBXL2 PSMD7 FKBP5 TMEM79 GRIN2A DPF3 PHETA1 TMEM91 CAB39 GABPB2 MRPS35 ARPP19 TDRD5 FAM229A VXN KRT15 PGM2L1 GNB5 SPAG6 HEATR5A ZNF438 PPP2R5E ABCC12 USP35 CACNB1 LAMA5 DDIT4L CTDSP1 AAGAB DYRK4 RS1 RNF150 NFRKB HBQ1 AKR1C3 PSME3 PIDD1 RPH3A BMP7 PTK7 GHITM MTM1 TMEM35B KCTD11 SGTB SH3KBP1 JAKMIP2 RUFY1 CERS1 CHMP3 BCL11A AHCYL1 ZNF263 CCN5 OXER1 C3orf62 RPL35A KRT19 ITGB4 BEST1 RNF213 TTC7B CLSTN2 NT5C3A LRRC49 SCN8A POU3F4 SDAD1 TPSD1 FREM3 RNF157 ARPC5L NOLC1 SARNP CHRNA4 HLA-A GLT8D2 RARG HAUS4 ID4 KCNJ15 UBE2QL1 ANKRD18B TMEM169 SOX15 ULBP1 STK32C ARHGAP44 ATAD3C BRK1 CDK11A YARS1 PAK3 MMP24 SCFD2 GRID2 MAZ NCAM2 ANPEP CCDC159 RIMKLA NEK2 PAQR9 FAM167B HPCA PMM2 DDR2 CNTN6 COL25A1 LFNG DAD1 SNCA CD244 VPS26B GRM8 PTPRN SYT12 RTN4RL1 CALHM5 TGDS PROSER2 BLTP3B AVL9 UBE2Z CFAP54 ZCCHC17 SLITRK1 CMSS1 RCE1 PHYHD1 TAX1BP3 YWHAZ NDEL1 ARHGEF26 CNTNAP5 RIN3 KIF21B LHX6 SHISAL1 APOL1 NEURL1B CALN1 UCP3 EPCIP MAP3K9 SUMO1 KCNH7 NR1H3 TOB2 PSENEN CAPS HPS5 PARP3 CEP72 GRSF1 HK3 KCNQ2 HDAC1 LARGE1 SCN3B HS6ST2 DMPK ARMCX1 LLGL1 PLP2 ADAR DNAAF5 SNRNP35 ADGRB2 GCC2 DOK1 OSBPL7 MOAP1 PPP2R5C ITPRIPL1 TADA2A ZFP64 OLFML2B DNAJB5 GDAP1 ARHGEF5 CSF1 CMAS SPINT1 DENR SRI SCRG1 PLCB3 CREB3L4 CDCA4 CARHSP1 RBCK1 TAC1 RAB6A ROBO2 MARF1 BMP4 BTNL3 UQCC1 NEK9 IRF2 GRIN2B EMILIN1 CARMIL3 FSTL5 CHMP7 GDF1 LCN10 RIMS4 ENTREP2 TRHDE CTSH ENKD1 ACAP1 MYT1L UCKL1 MRM2 PSMB8 TASP1 FAM110D SHMT1 CRYGN CD81 AMOTL1 SYTL1 IQUB DDHD2 ACSF2 PITPNA ADAMTS8 DLGAP4 MROH1 KIRREL2 BACE1 RAP1GDS1 KRTCAP2 MORN4 MEF2D DNAJC7 NOTCH1 TTC19 BRCC3 GRB2 TSPAN17 TNPO3 FAM219B TCP11L1 THEM5 HFE RASGRF1 MRPS18C JAG1 ILK ACACB PDLIM2 HSPB7 ING5 HEXD EPHA5 ISCA1 C1QTNF5 CR1 ART5 LIME1 HSPB2 PAK5 LPL HIVEP2 FCN2 ATP6V1C1 EBF1 LSP1 FHOD3 NECTIN3 PDCD2 LRPPRC FKBP10 JOSD1 RPS21 CNIH3 SLC9C2 TMEM71 IPO9 SMPD2 KCNG4 EID2 ZPR1 APLNR FRMPD2 ADCK2 IL17RC RAP1GAP2 PLTP VTA1 BCAM PANX1 RPP21 METTL16 RNF26 MCC NBAS CELF2 RASGEF1A PCDHA11 OPCML PPP2R2C ORC4 DISP1 NOTCH4 DACT1 METRN RTN3 TMED3 ENOPH1 SARAF GJA1 COLEC11 CRHBP MS4A6A RASGEF1C MTOR PPM1H BAAT SERTAD4 MAST3 HHATL SKP1 LRP10 METTL25B STOX1 DMRTA1 NELL1 DRG1 ZNRF3 AUP1 NEGR1 GPR78 BBS7 SLC9B2 NREP RDH12 SZRD1 DIRAS2 SLC35C1 CARD9 MCM8 EXTL1 METTL13 IL12RB2 AGMAT CLIP3 KCNAB1 KCNK2 GRIK3 LARP1 PANK2 PLA2G7 CRIP3 GUSB ZBTB25 EMP3 TSC22D4 PLPPR4 NPM3 NPFFR1 ELMOD1 ATP9A FRMPD4 SYNPO BTRC RTN4 UTP18 GNL3 RANBP3L PRKX ARHGEF2 BRAT1 GDPD2 A4GALT GRIPAP1 ANKMY2 FOXJ1 ABHD1 FXYD1 PI4KA FMO2 RNASE2 PLEKHO2 NR1I3 NACC2 ATXN7L3 MAP2K5 SYNJ1 STRAP STOML1 WDR76 CYP26A1 BHMT ATP6V0D1 RPS11 TMBIM1 DYDC2 TAB3 DYNC2I2 USP7 KIF12 EML3 SLC30A9 LSM14A TGFB1I1 CA13 ELN GPAM MBD5 COMMD9 USP5 GLUL IFTAP DLG3 RHOC LPP CORT TMEM121B SMIM17 FHAD1 ARHGEF19 OAF CYP1A1 ZNF134 COP1 SPRN MYOM1 PLAAT1 ATF7 C4orf50 ADRA1D PURB AFG3L2 LRFN5 TIMM17A COG7 EXOC4 ALAS2 MAPT LRRC4C CLEC5A SLC49A3 TBX15 SCAMP5 PTPN3 RAB27B LONP2 RPUSD4 CLOCK MRPL37 JMJD1C CCDC43 PCDHGC5 MACROD2 CCDC163 MANEAL BANK1 PTPRR SPMIP5 SV2B ZNF689 WDR17 KLKB1 ITGB8 FGR RALB CSNK2A1 SPG21 ALDH2 TLN1 TENM1 HSPBAP1 HTR7 XPO7 PPP1R11 HYOU1 EVC SST BTBD1 MRPS11 FBXL16 MRPL52 KCNF1 AP2M1 NHSL1 CXADR SOBP ECD YWHAG CD209 NRIP3 NEK10 C17orf107 GSDMB NRBF2 TOMM7 MAFG MAP3K6 CAND2 KCNS3 POC1A LANCL2 COPZ2 ZNF600 KLHL29 PPP1R3D HMBOX1 PKN1 LTBP3 LRCH4 IGSF9 UXT CBS ACTR3B RNF121 IKBKB DLEC1 PFDN5 UCHL5 EFHD1 IL17REL SERPING1 GYS2 SIM2 BTBD18 NDUFAF5 TMT1A MRPS23 RGS7BP EIF4EBP3 ARAP1 SELENOI JARID2 RTF1 ID1 RAB15 MED12 ATL1 ECT2L CASTOR1 CRYL1 PSME1 RAB3C NALCN LRRIQ1 MEIS3 CASK NAPG CXCL13 PRICKLE2 PNMA1 CLU SMCO4 GDE1 EDA2R ASPHD2 TYRP1 PCMT1 KRTAP5-8 KLF15 BTNL9 GFAP RLBP1 AFF2 RBPMS PPP1R21 TMEM150A SSPN PRR29 ATG101 BATF3 F7 GSTP1 GNG3 ZNF217 MIA ZFP1 CDH18 CDCA8 FYCO1 IRAG1 SLC43A1 TIMM8A NSD2 SMAD6 TBC1D9 COPS8 C11orf24 RGS4 AK2 ARPC4 NOP2 ADD2 PDCD11 ARFIP2 CNBD2 MAPK8IP1 LYNX1 ZNF524 NRSN1 AMOT RAB33B DHCR24 MEIOB EFEMP2 THSD4 LNP1 CPNE4 CEP15 SAP30 RAB35 ALDH1L1 SOX9 TMEM151B ACADVL SHC3 PIK3C2G DYNC1H1 RPS6KL1 HPR GRAMD1B SORCS3 LNPK TPGS2 MYOZ3 UQCRC2 GNL3L TPPP RPL34 FAM193A DHX36 MAPK8 ADCY5 KDF1 UBE2V2 ATCAY SMOX NIPA2 MRPL1 TRIM74 LOXL3 DCUN1D5 NRG1 KLHDC3 ADGRV1 IPCEF1 PLEC GPR108 CEP83 TRIP6 RND1 EPHX3 ZNF675 CACNB4 C1orf21 DCAF11 ACSS1 PRELP SV2C TNFRSF25 PROSER3 LRMDA OLAH COA8 GAREM2 KALRN EGFL8 RITA1 NECAP1 FMO3 PLXNB1 ZNF697 TPD52L1 GNRH1 SEC14L6 GABRA5 AGTRAP FAM20B CYB561D1 UQCRFS1 KLF2 RPL19 PAX7 SLC9A7 QPRT FLT3LG RPRM SULT4A1 RRAS FAM220A ACP6 DOCK3 HECTD4 SGIP1 ANKDD1A ZP1 BRF2 SMARCD2 KIFAP3 CYP2U1 VAMP7 SCAMP2 B3GNT9 SIX5 PEX11A TMEM94 EXOC7 PSD4 RTN2 HEATR4 CFAP47 PSMD8 VPS41 CAMK2D SRP14 C1orf87 E2F2 DLG2 PLEKHD1 EFNB1 HSD17B14 NMU SLC25A34 ADH1B SPTBN2 CYSLTR2 IL1RAP PHF21B ARK2C GABBR2 COLEC12 TYW2 TOR1A SLC8A3 SPATS2 GGT1 RAB13 RPS27L LRRC1 SSC5D CCSER1 CABP4 PLIN5 MEF2B KCTD17 CFAP418 AJUBA DDX1 TRPC5 IZUMO4 NPAS2 MCFD2 ATXN10 GADD45G MICALL2 RNF10 ZNF48 TTLL4 PTBP1 SH2D6 PRICKLE3 CALML5 PLXNB2 SLC44A5 PCP4L1 HMG20B OXR1 CLCN2 BGN SLC60A1 NTSR1 LAG3 MDH1 TNFSF4 CSRP1 RIPOR3 GALNTL6 HRK PDK3 WNT4 TMEM44 BST1 RBM4B CDA CDC42 RHBDL3 NKAIN2 PPP4R4 DUSP3 GRIN3A SMAP1 ANXA2R KCNH5 LPIN3 DNAJC5 RASSF5 EMC3 GPR132 PRIMPOL REM1 MGAT4B LDHA AGFG2 LRRC47 AZGP1 PPP2R1B MAS1 PHACTR1 BRINP1 PHF2 SASH1 MUC1 NAPSA HDC CFAP96 ILRUN KLHL14 CDH23 NUP62CL GLT1D1 APEX2 DYNLT1 SLC25A26 MT1F INTS9 SYT11 YPEL1 MFNG LSM6 VDAC2 SCRIB RTL8B PHACTR4 EFEMP1 CMTM3 NOAZFP ABCF1 NFATC1 C14orf93 ZNF511 BCL6 TRAF3IP2 DCC SLC50A1 GDA TRARG1 BBS2 TESMIN CARD8 POLR2J NXPH1 SLC35E3 AHCY TRMT112 NELFCD LCAT DUSP12 SPAG1 NPY ZDHHC4 CBR3 STK16 GBP5 SALL3 PLCL2 TNFAIP1 NIPSNAP1 GSK3A COXFA4L2 SLIT3 HIGD1B TSPYL5 ABCC9 TMT1B BAX HOMEZ NWD1 OTUB1 GPRC5B DGKI TENM3 RPS19 DDIT4 SOWAHB GSDMD VENTX PLAC8 LY6G5C NEBL KIAA1755 PLCB1 TINCR PCDH1 NBEA SUB1 DOP1B COL10A1 RPL23A DAW1 FAM131B AP3M2 TMEFF2 PCDH20 HRH2 PLA2G15 C19orf12 TSPAN4 CDKN2D MAPK9 CALM2 NAGS PCDHA5 HPF1 ICE1 ARMC12 SERPINA5 IQSEC2 SLIT1 FTO MSL1 MT-ND6 RIMS1 CXXC1 FCN3 THOC7 CD99 NPC2 SAE1 RNF170 UCN TEAD2 ENTPD2 PPP1R13L UBE2D2 NSL1 METTL2A AARD NUAK1 DACT3 RAB39B ID3 CSMD2 COPS4 MT1G CD274 POLD1 TBC1D22B GYS1 CHRM2 NICN1 CHST14 CAPN5 NFATC4 TICRR AHNAK2 PMS2 CDC42SE2 OFD1 PGAM1 SSH3 TUSC2 INPP4A NQO1 C6orf120 EXT1 AMBRA1 MYCBP2 PPP1R14C DIRAS1 UTP3 CALB1 HS3ST3A1 MIEF1 SP140L ARHGEF40 NDUFAF6 FAM181B PTGDR2 LEPROT DPP7 SEMA4B ZNF324 VWA8 LRRN4 KLF13 DCTPP1 RAB36 PLEKHB2 KLHL18 PRRC2B CHRNA1 ACTR1A ASAP1 NF1 STON1 EOLA1 CARD6 NKX2-2 UCK2 SLC44A3 MAOB SYDE1 RNMT TGFBR3 ATXN7L3B DHRS4L2 TNS2 HERC6 DRC3 IRX3 CX3CL1 LIX1L C2CD2 PLAAT2 CHP2 PRSS21 FYRD1 C1orf52 IGFBPL1 SLC7A2 TMEM217 DLAT HVCN1 CNRIP1 SYNGR1 MMP9 OPA1 FAM234B IL1RAPL2 COPS5 RAB27A GRIA1 PLCD1 ARL15 CRACR2B NME4 PTH1R KIF3B PRDM16 VEZT RPL37A GSX2 NCALD CAPN14 TSPAN10 KIF5B HTT YME1L1 ATG16L1 SAP25 TRA2A SYT4 THOC5 ACSBG1 PLSCR4 MGST2 OLA1 IFT22 LIFR IMMT IARS1 ADCY7 SLC43A3 CLMP DDIAS BUD31 CLSTN1 DCLK1 EARS2 HCRTR1 MGAT3 DHRS3 FXYD5 CLK3 NRXN3 REEP1 KAZN SYT16 EPOP PDGFRL DOCK1 SYT1 MCF2L ARHGEF16 PPEF1 EXOC6 R3HDM2 CAP2 STEAP4 TBX6 NEO1 PSMA5 BTBD10 CARMIL1 KIF7 CYRIB GALM TINAGL1 FAM168A UBE2N ANKRD35 LYG1 TNFSF13 PSMA6 TRAPPC6B BMPER TREX1 CSNK2A2 TRPS1 PHF12 GABRG3 ERC2 FBXO25 GRIN2C TDRD10 APOBEC3F ADGRA3 NETO1 MIEF2 TNFRSF11B ZNF516 RIBC1 CLTC WDR6 APBB1 PGGHG CIMAP3 TRMT10C CATSPER3 CEACAM19 TP53I13 SERTM1 ZNF215 SLC2A10 SCFD1 FXYD3 FZD7 COTL1 MYO5B OCA2 PTPA FRY PROCA1 PDE1A DNALI1 MFN2 SLC25A43 PLA1A ADARB1 VEGFB IDH3A HLA-B RAB11A PIK3CB CD4 UBE2K TMA7 GLYR1 RAD1 CCDC136 SNX25 ALOX15B IQCK AIFM2 EYA2 PPP2R2B NUS1 TMEM183A MED24 MORN3 SVOP TP53INP1 ZIC4 RGS6 RNF8 LGI4 TMEM204 SYP RHOBTB3 ACOT13 SC5D RGP1 PRCD RFXANK KIF16B PGBD5 AP2B1 ACAT2 ABCB1 ATOH8 HYAL3 FILIP1 EVC2 HSF4 ANKRD13C DMXL2 EMX2 TM2D2 DAGLA PTPRN2 XTBD1 PDGFRB GTF2H1 LRRC8B ZWILCH DDN APP VCX DNAJC27 RREB1 DPH2 DBI SUCLA2 UBQLN1 STN1 ITFG1 CNPY4 EIF4A2 MAPK10 MTMR9 GNPTAB ATP5F1A STEAP3 NME6 ATG7 UGP2 CCNY DTX4 FAM89A GALNT11 PHF8 PRKCB KCTD18 PLEKHM2 ANXA3 RAB11FIP4 TBL2 CHD3 LAMTOR3 HSPA8 C8orf34 SRGAP1 HENMT1 YIPF5 STOM RFX2 CPM STXBP5 SHISA3 MRPS16 GNG5 DQX1 SMAP2 SLC39A9 PARVB ASTN1 RPS16 TSPOAP1 ATP5F1B RGL3 ABI2 KDSR TEP1 TMEM229A LRRC8A PYCARD ATP10D SORCS1 PPM1E PLAA XKR4 MTPN ADCY1 ATP5PB ZNF804B TAF3 MAN2B1 MCHR2 AREL1 STYK1 ELMO3 CELF4 KLB ATP5F1C SCN2B PGK1 DDX28 CNTLN PTGER2 CDK14 SOD3 TXNL4A PLEKHB1 FGF12 SGF29 MAP2 CYP4F12 SRGAP3 HMGN3 PSMA1 STAU2 SPCS3 TIPE1 PHKG1 TMEM268 TOR4A DYM RRAGB PMFBP1 GIMAP5 NXNL1 C11orf87 TTC31 EIF4G3 TACR2 FGFRL1 ZNF692 C1orf162 NHERF2 NNT FGF17 PAX5 DCAF6 NDUFAF1 CGNL1 TMEM216 KSR1 PENK FRAS1 S100A1 CDCA5 RGR CMC4 GPRIN1 SIX3 ANK2 CYP2J2 PLEKHS1 HSBP1 S1PR1 ANKS6 CYRIA AMIGO1 APLN DYRK1A CYFIP2 POM121 KLC1 ASB4 NECAP2 LARP7 SERPINF1 SSTR1 BZW2 AP1S1 TUT4 SLC5A1 PHKA2 VPS50 AKAP3 PRDX6 AP4S1 OR51E1 RASL11B PIP4P1 PTCD2 IQCJ-SCHIP1 CA10 DLGAP1 SERINC3 CRB1 TUBB1 INHBB ADGRE1 ADGRG5 TOMM40L SLC27A1 MAD2L1BP ARAF RARRES2 PIR GFM2 OSBPL10 CDH20 OR2W3 GALNT17 MOCOS PPP2R1A STRIP1 HECW1 MICAL2 NRSN2 ZNF174 GSK3B STIM1 SMYD2 BAP1 GPR176 GMPR RAB11FIP5 CCDC8 CASP14 NXPH4 SLC1A6 EHBP1 KCNH1 SMIM10 SYNE3 ADGRL1 ZNF688 MROH6 SLC25A44 UNC80 MATN2 DCTN2 MYL3 VAMP2 BCAT2 OTUB2 SH2D4B SLC15A3 KRTDAP AP5B1 POFUT3 TPH2 MFAP5 CDC40 PNO1 C5 SH3BP5 YWHAB TAFA1 TMEM145 KYAT3 LCN12 CENPN PTGR2 PAK4 BBOX1 HMGCS1 MAP1A HBP1 POLR3A BMAL2 STXBP4 ORAI3 PRF1 IRGQ TMPRSS3 ST8SIA2 KRT222 LMO3 IL13RA1 TMX4 SMO ZDHHC23 FIBCD1 MAP1B SRPK2 NMNAT2 ECPAS DDX10 CORO1B GLIPR1L2 MYH14 C12orf43 SPRED3 CETN3 UST TMEFF1 IQSEC1 MYO16 TMC2 GLI1 VWA3A CYP26B1 TMEM178B GOT1 RBFOX2 UNG FGFR3 CEP68 CPQ RACGAP1 PCBD1 CDC42EP5 UBE3A ALDH3B1 NBPF10 PHAF1 FBXO45 CLCN4 TOX4 PLIN4 TAF6L EIF4ENIF1 FLRT1 ASPRV1 LINGO2 SLC2A4 CLDN5 PACSIN1 RPLP1 DNAJC11 GTPBP4 PTCH1 CACNA1G TEKT3 CAMK4 MAGI3 TIMCC CYTH2 COCH BCAT1 KCNQ3 TPBG PLBD2 APOL3 DHRS2 DIPK2B COA7 NUPR1 ROM1 ZNF91 ASCL1 ATP2B2 MCTS1 TOMM20 TOM1L1 EPB41L5 DLG4 ELL3 LLGL2 EIF4E2 MYH10 KANK2 IRAK3 PHEX VAPB RAVER1 NSF ATAD1 ALKBH3 FAM186A CDH8 TCF7L2 TIMELESS TAF8 REEP4 ZXDC CLN3 DSG2 NETO2 MKNK2 SORBS1 SCN4B NLE1 LASP1 CNKSR3 IGDCC3 ANKRD52 SOCS7 NRN1 HSPB8 LSM2 LIN7C BRI3 IPO11 FCSK KPNA2 MT1E TXNDC16 ATP6V1A MTMR4 HIVEP3 TACO1 MAL2 CINP SCUBE1 NDRG3 MMEL1 TBL1X GALNT14 CD34 LCN6 SERPINB6 WWC3 TMEM179B CKAP4 EOLA2 PPP1R1B PABPN1 GSKIP ZNRF1 HAUS5 SHROOM1 KCNT2 LTBR PTPN18 SLC52A3 DYNC1LI1 GPR26 MTHFD1L EIF4H ATP6AP2 BCL2L2 TACC2 CCL27 ADCYAP1R1 SNX14 ATG9A TNPO2 SPHKAP TBX2 KIF3C EBNA1BP2 SPATA7 TNS4 FAM53C FAM181A STRBP CARS1 ACBD6 FLT4 KCNA6 EFNB3 NECTIN1 VAT1L CACNG2 MT3 CLASP2 SATB1 ATP12A MSH3 GBX2 RNF11 CREB3L1 UBN1 DOK6 CD163L1 SPRYD3 CBX6 GCNT4 POLE3 PHF19 NME8 JAKMIP1 KYAT1 CCSER2 TULP3 GPR61 AHNAK SLC71A1 RSPO3 SCYL3 PLBD1 TPM3 PITPNM3 CEP152 ZRSR2 CPS1 SACK1F CC2D2B ASB9 CCDC177 RPS25 DKC1 AP3S1 ITGB1BP1 LPO NUDT8 THUMPD3 ADAM33 CBLN1 SLC14A1 TNFRSF6B CDK5R2 BSDC1 EEIG2 ATP6V0E1 SPOUT1 NPHS1 KRT1 LHFPL4 PPP5C KIAA1549L RNF41 RAD51B TATDN2 PYROXD2 C6orf141 SLC35F1 ORC1 ACVRL1 TMEM198 TMEM176A PRKCE MSANTD3 MGAT5 ACP5 TUB TENM4 TSPAN8 FBXW2 ETV2 SMIM43 SELL ARPP21 TMEM132B MBNL3 ZNF71 TRMT61B INPP5A PPP2R5B CACNA1I MYOF BYSL PARD3 CRB2 TSPAN11 TOLLIP MMADHC NT5DC2 TTPAL MSX1 CHM EPHB4 RBMS3 SLC25A46 CHRNB2 TLX2 LRRC59 FKBP7 PRKN TPCN1 ARHGAP31 TM6SF1 SGK3 VPS36 AGTR1 SLC25A23 PABPC4L BICD1 CD200R1 PWP1 MLC1 STARD8 PTPRA PLCE1 COMMD7 ARMCX3 NDFIP1 CALCRL SCX ZNF296 MAP2K4 COPS9 DNAI3 SRD5A1 ATP8A2 RNF135 ALDH1B1 KCNJ9 NBPF9 EXTL3 ZNF324B XRCC6 GIMAP1 ABHD3 CHRNA10 ATP6V0E2 SYN2 CRYGS TOMM70 RFX4 TRIM37 NDRG4 B4GALT2 KRT10 CTNNAL1 SLC6A17 EMP2 GNAZ ZDHHC2 FCGRT PPP1R17 A2ML1 ZNF629 CSTB SLC17A7 MOCS1 INPPL1 SPPL3 C12orf42 TTC28 JAZF1 PIP5K1C MSRA MAP2K1 MYO5A ADSS2 PIEZO1 SARDH ZNF230 ZNF883 MAF1 RENBP EHMT1 ACSS3 FBXL4 ST6GALNAC2 SLC25A1 HIF3A NAV3 INPP5B IFITM3 TOPBP1 EHD3 GLRA2 CKAP5 ACP1 RHOQ C1orf216 NYAP2 PTGER3 OCIAD1 TTC4 DNAJC4 PCDH10 CLSPN CRLF1 PLPPR5 RHCG ACTL6A MNMIP1 PON1 ARL6IP6 FAXC PARP15 TNS3 PI16 NFE2 ZCCHC24 TBX5 TPP1 RAD51D HDAC9 RAMP1 RAP1GAP NPTXR EXD1 ATRN P2RY14 SNAP91 ARHGAP17 MRPS10 MACROD1 NEXN SLC25A18 AEBP1 TGM2 B3GALT2 MRTO4 BLTP2 TNS1 LAPTM4A COL24A1 SERPINB2 VPS25 AZIN1 FBXL18 CHP1 FGF13 PSTPIP1 PCDHAC2 APOD PID1 ABR CTF1 DYNC1I1 DTNA CCSAP OMA1 SAFB2 SLC12A4 CCNYL1 APOBEC3C DLD IQANK1 SLC4A1AP FAM107A NSG2 SDR42E2 OXCT1 DNASE1L1 FAH SYTL5 PRMT5 TPBGL TSPO TBC1D25 FAM131A MGST1 NWD2 BRD2 BECN1 UBR3 C16orf96 GOLT1A MRPL3 ITGA7 PCNX2 CCNK WBP11 ARPC2 KAT2B RHBDD1 USP12 RIN2 ARHGEF6 BRMS1L WASF2 ZYG11B DVL2 TMEM38A SIGIRR PIGW PCDHAC1 HDLBP KCNK3 GPR158 HYAL1 DGAT2 HS6ST3 VSIG4 WFS1 FAM185A CALHM1 CACNB3 SUSD1 APC CADPS PPM1L CDK2AP2 HEBP2 PDRG1 VIM GREM2 SAMD11 ARHGEF9 TMEM132D PDE2A SRRD PLAGL1 RFK B3GAT1 AAAS HTR3B CREG2 PPARA MUTYH PTX3 ALG1 MLLT11 MAGI1 HMGN5 LINGO1 BRINP3 STK38 NEU3 ACOT6 UBFD1 CFAP263 S1PR3 CACNA1H FCAR COX19 DCTN1 CFI USF2 CFH XKR8 ZNF26 HSD3B7 TOB1 DNAJC18 KHK TTC9 ABHD14B HSPA12A MTA3 KRT33B PPP2CA SRARP KANK3 ANXA6 CDH7 USP22 WSB2 SLC39A12 TFAP4 TMEM52B TES NUDT4 GPC4 RASGRP1 PDLIM3 XPNPEP3 ENSA ATXN1 CDH12 STUM MRPL43 TLN2 XKRX BCL2 SLC6A11 HNRNPUL1 GPT VASP ARL16 KIF19 MAGEH1 RAPSN IFI27L2 ACTR10 SEPHS2 CELF5 PCDHA3 GNA12 GLCE ALDH1A2 PLIN1 HYAL2 RIT2 TGM1 ITPR2 ARHGAP42 USP51 ANKRD34C MRPS22 SNAPIN CSRNP3 ZNF544 ZC4H2 PPP2R5D ZFYVE9 GOLIM4 MAPRE2 POLR2H DTYMK MT1M ZFPL1 NUDCD3 NRN1L CALM3 RYR3 SBSN RAPGEF3 PRKD3 PHF1 PRPS1 USP32 SMPD3 GPT2 GGT5 PBXIP1 ACIN1 TUSC3 SERPINI1 MT1H EPHA3 LRIG1 S100A8 MTCH1 APOBEC3D CYP4F11 PRODH KRI1 SLN CAMKK2 C10orf105 KRABD5 GBGT1 MPPED1 SOX13 GGCT SEMA6B BMERB1 KAT6B SH3RF3 SYT6 MYO10 CYTL1 BSN INPP5J YRDC RCN2 VKORC1L1 TNIP2 STMN2 FHL2 SELENBP1 CHRAC1 MCF2L2 ORAI1 GAS7 LRP4 ST6GAL2 SLC25A4 IGFBP7 SPRR1B ANAPC16 PTPN21 AKR7A2 AMN1 SORBS3 EFCAB12 PDHX DRD4 CIAPIN1 TRIOBP GOLGA2 PELI2 ANKRD6 DLEU7 C4B SPAAR UROS DNAJC14 KAZALD1 TUBGCP4 MADD RETREG2 GNL1 KRT2 TMEM163 ERI1 SHARPIN EFNA4 RFTN2 MXI1 CHDH CP DNAI1 NDUFA9 MKRN1 KATNA1 CEACAM1 SH3TC1 CTSB RDH14 PAK1 COL26A1 ITPKB UNK NRM NLK PRCC KCNJ12 TRIM56 ZSWIM8 PEAR1 ECHDC2 TMEM176B ACSL4 CNPPD1 TC2N GATM CDK16 DCTN5 TECTA KPNA1 REPS2 PSMC1 TMEM200A CDK8 LMTK2 CUL2 FITM1 HMGA1 DNAJC6 PHYKPL CDKL5 STAT5B C4A GABARAPL1 MFSD6 PITPNB CDKN2A GRTP1 CD109 SLC25A39 GFRA2 MPP2 ZRANB3 CASC3 RPP40 PALLD CCDC61 UNC93B1 EZR CYP4V2 HEPH PARP4 FAM168B RAB6B TMEM242 TMCO6 N4BP3 CARS2 SLC35G1 LGI2 NAPB COA1 PKN3 PRDM4 CDKN2C RYR1 NELFA NELL2 TGFB2 STX1A EPS8 IFITM1 COX10 PCLO MACF1 LASP1NB VWF PLAAT4 FTL FARSB PDLIM7 ARHGAP20 CASP6 RPL38 S100B ANAPC1 GRAMD1C FAM32A NUDT5 RAB3B DDR1 AKT3 SSTR2 TSTD1 ARFGEF1 LAMB2 PRKCD CYP4B1 UBE3C GPHN NXT2 TSPAN5 OLFM1 GSG1L HPCAL4 LGALS3 AGBL4 MECR TMEM203 OTOF ADRA2A EEF1D PLEKHA7 GNG12 PTPN4 GLMN PPP3CB GFRA1 TEPSIN CACUL1 BEND6 PPP6R1 MCHR1 ATP6V0A1 KATNAL2 CHN1 COX6B2 RNF123 FBXO41 MSRB3 C1orf74 VSIR LARP4B CABLES1 PAFAH1B1 COL19A1 MAP3K20
